Source: Rummagene, which extracts columns of genes from supplementary tables. Genes are given as human symbols even where the study used another organism, and not in the table's order.

Genes (7): CD163, CD68, CSF1R, FOXP3, LYZ, STAT1, TNFRSF8
Column: pone.0125203.s001.doc-1-Molecule
Caption: for protein production, purification, mouse immunization, hybridoma production and clone selection are available in **S1 File**  Contains supplementary materials and results, organized in Tables A-D and Figure A, and supplementary references.Table A in S1 File. Clinical and pathological data of the cHL patients included in the survival analyses. Table B in S1 File. Antibodies used in the study. Table C in S1 File. Relationships between clinical characteristics and immunohistochemical variables. IHC protein expression was quantified using an automated scan, Chroma Vision Systems- ACIS III (DAKO, Glostrup, Denmark), analysing the whole area of representative tissue included in the TMAs. Associations were analysed using the Spearman test (continuous variables) or the Pearson chi-square test (categorical variables). P values are shown, grey boxes indicating significant associations (p<0.05). EXTRANODAL: extranodal disease. IPS: International Prognostic Score. STAGE IV, stage IV disease (according to the Ann Arbor classification). HB: haemoglobin level <10.5 g/dl. ALB: Serum albumin level <4 g/dl. LEUK, leucocytosis (leukocyte count >15,000/mm3). LYMPH, lymphocytopenia (lymphocyte count <600/mm3, or 8% of the leukocyte count, or both). AGE: age 45 years or older. SEX: male. DOD, death from disease. OS, overall survival (months). FFS, failure-free survival (months). OUTCOME, unfavourable versus favourable treatment response (treatment failure of first line therapy versus complete remission without relapse). Table D in S1 File. Multivariate Cox analyses. Figure A in S1 File. Western blot and Q-PCR analyses of CSF1R. (A) Western blot analyses of CSF1R protein using protein extracts from HEK293 cells transfected with either CSF1R or a closely related protein (FGFR1) as a negative control, normal tissues, cHL tumour samples, and cHL-derived cell lines. Antibody FER216 recognised a band of 100 kDa in tonsil extracts and two bands of 100 and 150 kDa in extracts from three cHL biopsies. The mAb to tubulin was used as the loading control. (B) Q-PCR detection of CSF1R and CSF1R ligand (CSF1L) mRNA from cHL tumour samples, and cHL-derived cell lines (the y-axis represents the normalized relative levels).(DOC)  Click here for additional data file

Paper: PMC4466308
